Source: Rummagene, which extracts columns of genes from supplementary tables. Genes are given as human symbols even where the study used another organism, and not in the table's order.

Genes (7): ADCY7, AEBP1, APOBEC3B, CLEC2B, IFI44L, JCHAIN, SERPING1
Column: IRNF_A_2542530_SM9458.docx-0-Gene_symbol; IRNF_A_2542530_SM9452.docx-0-Gene_symbol

Genes (1241): ABCA10, ABCA6, ABCD2, ABHD17C, ABHD3, ACADM, ACKR3, ACOT13, ACOX2, ACSL1, ACTL6A, ACTL8, ACTRT2, ACVRL1, ADAMTS5, ADD1, ADGRA3, ADGRE3, ADGRL2, ADM, ADRA2A, ADRA2B, AFF4, AGBL2, AGL, AGO2, AHSA1, AHSP, AIM2, AJUBA, AK5, AK9, AKAP12, AKAP8, AKIRIN2, ALAS2, ALOX12, ALOX15, AMACR, AMIGO1, AMN1, ANAPC7, ANKAR, ANKDD1A, ANKFN1, ANKRD29, ANKRD37, ANKRD9, ANKZF1, ANO5, ANP32D, AOC1, AP1S3, AP5M1, APAF1, APBA2, APOBEC3G, AQP3, AREG, ARFGEF2, ARFIP1, ARHGEF10L, ARHGEF12, ARHGEF15, ARID5A, ARID5B, ARL14, ARL4A, ARL5B, ARMCX2, ASIC1, ATAD2, ATF3, ATG10, ATG16L2, ATG2A, ATG4C, ATG7, ATL2, ATP10D, ATP8B4, ATP9B, AUNIP, AVPI1, B3GAT1, B3GNT5, B3GNT7, B4GALT5, B4GAT1, BACH1, BAMBI, BASP1, BBS10, BBS2, BCKDHB, BCL11A, BCL2A1, BCL2L11, BCL3, BCL9, BCOR, BEX1, BHLHE40, BLACAT1, BLNK, BLOC1S5, BMP6, BMPR1B, BNC1, BOLA1, BPGM, BPNT1, BRPF3, BRS3, BTC, BTG3, BTK, BTN3A2, C11orf21, C11orf96, C12orf60, C19orf33, C1GALT1C1, C1orf116, C1orf21, C3orf70, C9orf50, CA1, CA2, CA6, CA8, CABYR, CACNA2D3, CALCRL, CALHM3, CAMSAP2, CARD6, CARF, CASP10, CASP6, CASP8AP2, CBX1, CCDC122, CCDC141, CCDC82, CCL2, CCL20, CCL23, CCL5, CCL7, CCNH, CCNYL1, CCR1, CCR2, CCR4, CCRL2, CD180, CD200R1, CD22, CD24, CD248, CD300C, CD40LG, CD70, CD83, CDH18, CDK5R1, CDKL3, CDKN1A, CDO1, CDPF1, CEACAM4, CENPK, CENPQ, CEP128, CEP162, CEP19, CEP290, CEP55, CEPT1, CERCAM, CETN3, CFAP45, CGB3, CHD1, CHD6, CHKA, CHRM5, CHRNA1, CILP, CISD1, CITED4, CLCN3, CLDN6, CLEC12B, CLEC4C, CLK2, CLN5, CLYBL, CMKLR1, CMSS1, CMTM5, CMTM7, CNOT2, CNOT6L, CNR2, CNTNAP3, COL5A3, COMMD8, COPB2, COX10, COXFA4L3, CREB3L4, CREG2, CREM, CRYGS, CRYZ, CSRNP1, CT55, CTDSPL, CTH, CTNNAL1, CTNNB1, CTRC, CUL3, CUZD1, CX3CR1, CXCL1, CXCL16, CXCL2, CXCL3, CXCL8, CXCR4, CYP2J2, CYP2U1, CYP4F12, CYP4X1, CYP51A1, DACH1, DACT3, DARS2, DAXX, DCANP1, DCLRE1C, DCP1B, DCTN6, DCUN1D3, DDIT3, DDX17, DDX6, DDX60, DEFA3, DEFB1, DEMA1, DENND2D, DEPDC7, DESI2, DET1, DLX1, DNAAF2, DNAJC24, DNAJC25, DNAJC3, DNASE1, DNASE1L3, DNMBP, DNTT, DOCK5, DOK5, DPH6, DPY19L4, DPY30, DRC10, DRC11, DRC2, DSC1, DTX2, DUSP10, DUSP4, DUSP5, DUSP8, DYNLL1, DYRK3, EAF1, EAF2, EARS2, ECHDC1, EDA, EDAR, EDEM3, EDN2, EEA1, EEF1AKMT1, EFCAB7, EGF, EGR1, EGR2, EGR3, EHF, EIF2AK3, EIF2B4, ELL2, EMD, EMP1, ENC1, EPB42, EPHA1, EPHA10, EPHB3, EPHX2, EREG, ERGIC2, ERMN, ESYT1, ETF1, ETNK1, ETS2, EYA4, EZR, F2R, F3, FAM120B, FAM161A, FAM161B, FAM169A, FAM177A1, FAM20C, FAM221B, FAM90A1, FANCE, FANK1, FASTKD1, FAT2, FBLN5, FBXL16, FBXO15, FBXO22, FCAR, FCER2, FCGBP, FCGR2B, FCRLA, FEM1C, FFAR3, FGFBP1, FHL3, FICD, FIG4, FILIP1L, FIRRM, FKBP15, FLNC, FMO4, FOLR3, FOSB, FOSL1, FOSL2, FOXL2, FPGT, FRAT1, FRG2, FSCN1, FSTL1, FTCD, FTH1, FUT5, FUT7, FZD7, G0S2, GABARAPL1, GABBR1, GABPB1, GADD45A, GADD45B, GADD45G, GAL3ST2, GALNT3, GAN, GAPT, GAS2, GATA6, GATM, GBE1, GCA, GCAT, GCSAM, GDPD3, GEM, GFOD1, GIMAP1, GIMAP6, GIMAP8, GIN1, GJB2, GK5, GLCE, GLIPR1L2, GNA13, GNB5, GNPDA1, GOLPH3L, GP1BA, GPA33, GPATCH11, GPR143, GPR18, GPR34, GPR35, GPR37, GPR65, GPR84, GPX3, GRB14, GRHL1, GRIN3A, GSC, GSTM2, GTF2H1, GZF1, HAL, HAS1, HAUS2, HAUS8, HBA1, HBA2, HBB, HBD, HBEGF, HBM, HBQ1, HCAR3, HDHD2, HELLS, HEMGN, HEPACAM2, HERC4, HES1, HES2, HES5, HEYL, HGF, HHEX, HIC1, HIF1A, HIVEP2, HKDC1, HLTF, HMGCL, HNRNPLL, HNRNPR, HOXA2, HPCAL4, HPF1, HPGDS, HRG, HSD17B4, HSD17B6, HSPA13, HSPA1A, HSPA1L, HSPA5, HSPA6, HSPB3, HTR1E, ICAM1, IDI1, IER3, IFITM10, IFT38, IGIP, IKBKE, IL10, IL12RB2, IL19, IL1A, IL1B, IL1R2, IL27, IL36G, IL6, IL7R, INPP5B, INSIG1, INTS8, IP6K1, IPCEF1, IRAK1BP1, IRF2, ITGA6, ITGB1BP2, ITGB3, ITGB3BP, ITPRIP, JARID2, JCHAIN, JDP2, JMJD6, JMY, JOSD1, JRKL, KAT14, KBTBD6, KBTBD8, KCNJ13, KCNJ15, KCNK12, KCNK5, KCNS3, KCTD3, KDM6B, KIF15, KIF21A, KIF3C, KLF17, KLF3, KLF5, KLHDC8B, KLHL22, KLHL23, KLHL34, KLHL6, KLRC1, KLRC3, KMO, KNOP1, KRCC1, KRT2, KRT23, KRT74, KRTAP2-3, KYAT1, LACTB2, LAMB3, LATS2, LBR, LCLAT1, LEF1, LGALSL, LIMA1, LITAF, LMAN2L, LMBR1, LMNA, LONRF1, LONRF3, LPCAT1, LPO, LRFN3, LRG1, LRIF1, LRP4, LRRC1, LRRC27, LRRC32, LRRC36, LRRC43, LRRC61, LRRIQ3, LRRN3, LSMEM1, LTBP1, LTF, LTK, LYPD3, LYRM7, LYSMD3, M6PR, MAFB, MAFF, MAFG, MAGEF1, MAGEL2, MAMLD1, MAN1C1, MAOB, MAP1LC3A, MAP3K8, MAPK12, MAPK6, MBNL1, MCEMP1, MCM3, MCMBP, MCTS1, MED21, MED9, MEF2C, MEGF9, MEIG1, MELTF, METRNL, METTL13, METTL3, MEX3B, MFAP3, MFSD8, MGAT5, MGLL, MIDN, MISO1, MITD1, MKKS, MLF1, MLH3, MLYCD, MMP1, MMP13, MMP9, MN1, MNDA, MOCOS, MOGAT1, MOXD1, MPPED1, MRC2, MRPS31, MS4A14, MSH2, MSX1, MT1E, MT1M, MTCP1, MTERF2, MTFP1, MTHFD2, MTHFSD, MTIF3, MTNAP1, MTRF1, MUC16, MVB12B, MXD1, MXRA7, MYB, MYBPH, MYH2, MYL4, MYL9, MYLK, MYO6, N4BP2L1, NACC2, NAGK, NAIP, NAMPT, NANOS1, NAP1L5, NAPEPLD, NDST1, NDST4, NDUFAF1, NDUFAF4, NECTIN2, NEFH, NEK9, NEU4, NFASC, NFE2, NFE2L2, NFIL3, NFKBID, NHLRC2, NHLRC4, NINJ1, NKX3-1, NLN, NLRC4, NLRP7, NMNAT1, NMRK1, NMT2, NMU, NMUR2, NOC3L, NOCT, NOG, NOSIP, NPFFR2, NR1D2, NR3C2, NR4A1, NR4A2, NR4A3, NRAS, NRCAM, NRG3, NRG4, NRIP3, NT5E, NUAK1, NUDCD1, NUDT11, NUDT12, NUDT15, NXF2, NXF3, NXT1, OAS1, OASL, OCM2, OIP5, OLIG3, OMA1, OPRL1, OR11H12, OR52B2, OR6N1, OR8U1, ORAI3, ORC1, ORC4, ORC5, OSGEP, OSGEPL1, OSR2, OTC, OTUD1, OTULIN, P2RY1, P2RY13, P2RY14, PAAF1, PABPC4L, PADI2, PAIP2B, PAQR8, PARD6G, PARP1, PARP11, PARP4, PCBD2, PCDHB10, PCSK5, PCSK6, PDE12, PDE1B, PDE2A, PDE4B, PDE4D, PDE6C, PDE7A, PDE9A, PDGFA, PDXDC1, PDZD2, PDZK1IP1, PER2, PEX11B, PEX6, PFKFB3, PGBD2, PHACTR1, PHF23, PHLDA1, PHLDA2, PI16, PI4K2A, PID1, PIGA, PIGM, PIK3R6, PIM3, PIN4, PKIA, PLAUR, PLCD3, PLD1, PLEKHF1, PLGLB1, PLIN4, PLK2, PLK3, PLPP7, PLRG1, PLS1, PLXDC1, PNISR, PNPLA4, PNPLA8, POGLUT1, POLD3, POM121L12, POPDC2, PPAT, PPIE, PPIF, PPM1D, PPP1R15B, PPP1R16B, PPP1R3B, PPP1R3C, PPP4R4, PREPL, PRIM1, PRIMPOL, PRKAR2B, PRL, PRMT7, PROS1, PROSER2, PRPF40B, PRSS36, PRSS53, PSD4, PSKH2, PTGER4, PTGES, PTGR2, PTGS2, PTPRD, PTPRE, PTS, PTX3, PURA, PUS1, PUS10, QPCTL, QRSL1, QTGAL, RAB10, RAB11FIP5, RAB20, RAB27B, RAB30, RAB38, RAB6B, RABGAP1, RABGEF1, RAD52, RAMP1, RANBP2, RASGEF1B, RASL11B, RBL2, RBM11, RBM38, RBPMS2, RCAN2, RCN3, REG1A, REG3A, REL, RELB, RFPL1, RFPL2, RFWD3, RGMA, RGS1, RGS14, RGS16, RHBDD1, RHBDD2, RHCE, RHOBTB2, RHOU, RHOV, RIC3, RIMBP3, RIPK1, RIPK2, RLIM, RLN2, RMI1, RMI2, RNASEL, RND1, RNF103, RNF152, RNF182, RNF214, RNF6, RNMT, ROBO1, RPP25, RPRD1B, RPUSD3, RRAD, RSPH9, RUBCN, RUNX3, S1PR1, SAC3D1, SALL2, SAMD13, SAMD14, SAMD9L, SAMSN1, SC5D, SCIMP, SCML4, SDAD1, SDC2, SDC3, SDHAF3, SEC14L2, SEC31B, SECISBP2L, SELL, SEMA3F, SEMA6B, SEMA7A, SENP6, SERAC1, SERPINB2, SERTAD1, SESN3, SESTD1, SETDB1, SETDB2, SFR1, SGK1, SGO2, SH3BGRL2, SH3TC2, SHB, SHISA3, SHQ1, SHROOM1, SIAH1, SIRAL1, SIRPG, SIRT4, SIRT5, SKA3, SKI, SKIL, SKP2, SLAMF1, SLC16A6, SLC16A9, SLC22A15, SLC22A16, SLC22A4, SLC25A12, SLC25A30, SLC25A33, SLC2A14, SLC2A3, SLC35A1, SLC35A5, SLC35B3, SLC35F3, SLC35F5, SLC46A2, SLC4A10, SLC5A9, SLC6A12, SLC71A1, SLC7A5, SLC8A2, SLC9A1, SLCO2A1, SLCO4A1, SLFN12, SMAD6, SMAD7, SMARCA2, SMARCA5, SMC2, SMCO2, SMURF1, SNAI1, SNAPC5, SNCAIP, SNED1, SNIP1, SNUPN, SNX1, SNX27, SNX6, SOAT2, SOCS4, SOCS6, SOWAHD, SP140L, SPAG1, SPAG4, SPAG8, SPIN3, SPINK1, SPINK2, SPRR1B, SPRTN, SPRY1, SPRY2, SPTY2D1, SRP19, SRR, SSH2, ST6GAL1, ST8SIA1, STAP1, STARD4, STK33, STK38, STMN3, STMN4, STON1-GTF2A1L, STRN, STX7, SUFU, SULT1C4, SUN3, SUN5, SUOX, SUPT20H, SVOPL, SYAP1, SYCE1, SYCE2, SYN1, SYNDIG1L, SYNM, SYNRG, SYT15, TAF13, TAF4, TAS2R43, TBC1D10C, TBC1D12, TBC1D4, TBCE, TBCK, TCAF2, TCF7, TCHP, TCL1A, TCTN1, TDRD1, TERF2, TET1, TEX38, TFAP2B, TFCP2, TFCP2L1, TFEC, TG, TGFBR3, TGIF1, THAP2, THAP8, THAP9, THBD, THBS1, THEM6, THNSL2, TIGD7, TIMD4, TIMM10B, TIMP1, TIMP4, TIPARP, TIPE2, TLE3, TLR10, TLR7, TLR9, TMA16, TMCC3, TMEM128, TMEM158, TMEM165, TMEM168, TMEM17, TMEM204, TMEM218, TMEM52, TMEM52B, TMEM63A, TMEM70, TMEM79, TMEM88, TMIGD2, TMLHE, TMOD4, TMT1A, TNFAIP6, TNFRSF13B, TNFRSF17, TNFSF10, TNFSF9, TNS1, TP53BP2, TP53INP2, TRABD2A, TRAF3IP3, TRAF4, TRAF5, TRAF6, TRAPPC12, TRIB1, TRIM2, TRIM34, TRIM46, TRIM5, TRIM52, TRIM66, TRIT1, TRMT10B, TRMT13, TRMT1L, TRMT2A, TRMT61B, TRPC1, TRPC7, TSEN2, TSPAN9, TSPYL2, TTC27, TTF2, TTLL11, TUBA8, TUBB1, TUFT1, TUT1, TXLNA, TXLNB, TXLNG, TXNRD3, UBAP1, UBASH3A, UBE2J1, UBE3D, UBTD2, UEVLD, UGT8, ULBP2, ULK2, UNC50, USF3, USH1C, USO1, USP12, USP36, USP37, USP42, USP47, USP53, VASN, VEGFA, VPS35, VPS37B, VSIG1, VSTM2L, WDR49, WHRN, WIPI1, WNT5B, YBEY, YES1, YPEL5, YTHDF3, ZBED4, ZBED5, ZBED8, ZBTB10, ZBTB21, ZBTB43, ZBTB49, ZBTB5, ZC2HC1A, ZC3H12A, ZC3H4, ZCCHC7, ZDHHC22, ZFP14, ZFP2, ZFP36, ZFP69, ZIM2, ZKSCAN1, ZKSCAN3, ZMYM6, ZNF124, ZNF133, ZNF135, ZNF140, ZNF143, ZNF148, ZNF165, ZNF177, ZNF184, ZNF215, ZNF229, ZNF232, ZNF234, ZNF239, ZNF248, ZNF250, ZNF28, ZNF280D, ZNF285, ZNF286A, ZNF30, ZNF302, ZNF322, ZNF331, ZNF337, ZNF347, ZNF366, ZNF382, ZNF397, ZNF404, ZNF425, ZNF439, ZNF442, ZNF48, ZNF484, ZNF485, ZNF512, ZNF514, ZNF519, ZNF528, ZNF559, ZNF571, ZNF573, ZNF582, ZNF585B, ZNF594, ZNF610, ZNF641, ZNF691, ZNF701, ZNF71, ZNF718, ZNF721, ZNF74, ZNF782, ZNF785, ZNF789, ZNF792, ZNF799, ZNF80, ZNF823, ZNF879, ZRSR2, ZSCAN12, ZSCAN20, ZSCAN31, ZSCAN5A, ZXDA
Column: IRNF_A_2542530_SM9451.xlsx-DEG_fc0_5_signif_pvalue-Unnamed_0

Paper: PMC12329838
